Paper: PMC10085620
Source: Rummagene, which extracts columns of genes from supplementary tables. Genes are given as human symbols even where the study used another organism, and not in the table's order.

Column: aging-15-204522-s003.xls-upregulated_genes-Supplementary_Data_1_List_of_all_DE_genes_in_POLDIP2_KO_compared_to_WT_ARPE19_cells
Caption: showed 93 upregulated genes and 203 downregulated genes in POLDIP2 KO compared to WT (**Supplementary Data 1**)
Genes (88): EFNA1, IFITM10, CFB, KYNU, CEBPD, ITGA5, ALPK2, TNFRSF9, ICOSLG, FKBP7, SEPTIN4, HERC6, RARRES1, CFH, CFAP251, NAIP, SLC1A5, SARDH, ZC3H12A, RTN2, LAMA4, S100A3, CASP4, HTR7, MRC2, ICAM1, NUDT11, NXPH2, NMNAT2, LCMT1, CXCL1, TRABD2A, ADAM22, DIRAS1, NFKBIA, TMT1A, CTSS, CYP1A1, C1QTNF1, AFF3, TNFAIP2, ADGRE1, CDK14, C3, TMEM65, ASB9, IL1B, MGAT4A, CASP1, KCP, CADPS2, SPG11, TNFAIP3, DGAT2, NFKBIZ, TNXB, CAMKK1, CFI, BIRC3, MMP2, SH3BP5, CPE, CCDC3, PCDH7, GBP2, VEGFC, SERPINE2, WNT10B, TNS2, PDGFD, KCNK2, ZNF618, PAX8, HRH1, C1S, FOXQ1, CCL2, CXCL2, PKP3, CCRL2, ETS2, SOCS3, NES, SAMD11, CHN1, PTX3, TNFRSF11A, COL27A1

Column: aging-15-204522-s003.xls-upregulated_genes-Unnamed_7
Caption: showed 93 upregulated genes and 203 downregulated genes in POLDIP2 KO compared to WT (**Supplementary Data 1**)
Genes (90): NFKBIZ, PDGFD, ETS2, TNXB, TNS2, ZNF618, PCDH7, CFI, MMP2, NXPH2, TMEM65, ICOSLG, WNT10B, CFB, SPG11, CASP1, RARRES1, CTSS, NUDT11, AFF3, CADPS2, SOD2, CFAP251, BIRC3, CXCL1, CDK14, SOCS3, TMT1A, DDR1, CCL2, CEBPD, CCDC3, PAX8, PKP3, SEPTIN4, SLC1A5, IFITM10, RTN2, EFNA1, KCNK2, MRC2, TNFAIP2, HERC6, ADGRE1, TNFRSF9, PTX3, LCMT1, ITGA5, TRABD2A, MGAT4A, CAMKK1, NAIP, NMNAT2, SH3BP5, COL27A1, C3, C1S, LAMA4, ALPK2, SERPINE2, HTR7, TNFAIP3, VEGFC, ICAM1, ZC3H12A, FOXQ1, ADAM22, GBP2, DGAT2, CHN1, SAMD11, KCP, CCRL2, CASP4, CFH, S100A3, NFKBIA, CYP1A1, HRH1, FKBP7, SARDH, TNFRSF11A, CPE, NES, C1QTNF1, IL1B, ASB9, DIRAS1, CXCL2, KYNU

Column: aging-15-204522-s003.xls-downregulated_genes-Supplementary_Data_1_List_of_all_DE_genes_in_POLDIP2_KO_compared_to_WT_ARPE19_cells
Caption: showed 93 upregulated genes and 203 downregulated genes in POLDIP2 KO compared to WT (**Supplementary Data 1**)
Genes (187): TGM2, ZNF350, ZNF681, CYB5A, WSCD1, PLBD1, GBP3, HMGCR, MANEAL, CPXM2, ADGRG5, ZNF536, LRRC17, APOC1, ZNF354C, CLDN4, HYAL1, SH3BGRL2, OSBP2, LAMB1, SERPINB7, PDZK1IP1, PCYT2, RAX, FOXF2, NSDHL, RADX, PCDHGA2, CYP1B1, IRF2BPL, DNAH7, IFITM2, SEMA3E, WNT7A, ISYNA1, INSIG1, CYB561, HS6ST2, SLC19A2, POLDIP2, MGA, KLK11, PLSCR4, DENND2A, VWA1, ZNF236, RNF207, MAGEH1, INHBA, CLIC6, SLC7A8, CXCL8, MVK, ARAP2, LDLR, GRIK5, HSD17B7, VAT1L, RNF157, ZNF677, CDHR1, MARCHF1, FOSB, EPB41L1, SLC7A6, TP53I11, ACSF2, MARCHF3, SNTB1, RBP7, MAP7D2, KIAA1671, CEP112, TLR4, CSF2, SATB1, TMEM125, PARP9, SHROOM2, SLC3A2, CILK1, HMGCS1, PODXL2, BHMT2, SLC27A2, ZNF772, MED12L, FAM174B, PERP, ACOX2, KLHDC7A, DRC11, ZNF43, CCDC181, SFN, SV2A, ZBTB10, SPNS2, AGO1, ZNF486, IGFBP2, DDX3Y, RNF139, RNF144A, NRG3, LIPG, MEIS3, DERL1, AFAP1L2, ARMCX2, ARHGAP8, BTN3A2, SORCS3, ZNF569, RAB15, IGFN1, MVD, FDPS, GABRB3, CTH, MCCC2, BEX2, WASHC5, ALDH1L2, LAMA5, ZNF135, NDN, FRMD4A, IDI1, KIAA0040, DHCR7, TMEM63C, CNTN3, CADM4, SPNS3, CORO2B, APOL6, SULT1A1, EIF4H, MUC19, DIPK1B, VANGL2, CYP51A1, VPS13B, BEX4, ZNF570, CELF2, DNALI1, PLXNA2, ZNF662, DCDC2, EIF1AY, ACAT2, ADAMTS20, RHOD, RASSF2, RFPL4AL1, NYNRIN, ZNF562, RFPL4A, CHKA, TBC1D2, KRT7, ZNF844, PADI2, PRICKLE1, AGAP1, MB21D2, SLCO1A2, ITIH5, SLC38A3, MSMO1, CAND2, GSX2, ENPP5, TMEM86A, MUC3A, GPX7, FASN, ESRP2, ADAMTS6, KDM5D, STEAP3, RRAD, CD47, SNCA, CDK6

Column: aging-15-204522-s003.xls-downregulated_genes-Unnamed_7
Caption: showed 93 upregulated genes and 203 downregulated genes in POLDIP2 KO compared to WT (**Supplementary Data 1**)
Genes (194): MARCHF3, SLC3A2, MARCHF1, BEX4, PLSCR4, BRD2, HMGCR, ITPK1, KRT7, KLHDC7A, GPX7, ARAP2, SLC7A8, CLDN4, NDN, ITIH5, CILK1, DENND2A, DNALI1, HMGCS1, TAP2, VWA1, DNAH7, MCCC2, ZNF135, APOC1, KIAA0040, SULT1A1, ZNF350, NYNRIN, CCDC181, ZNF562, POLDIP2, PRICKLE1, ZNF681, ZNF570, CYB5A, FOXF2, KLK11, PODXL2, SLCO1A2, IGFBP2, AFAP1L2, TMEM86A, ARMCX2, BEX2, CXCL8, BHMT2, MT-ND5, CEP112, SHROOM2, EPB41L1, FOSB, WSCD1, ISYNA1, ACOX2, ADAMTS6, SPNS2, PLBD1, MUC19, VAT1L, SPNS3, PDZK1IP1, RASSF2, CPXM2, GABRB3, FDPS, AGAP1, ZNF662, ADAMTS20, ARHGAP8, TGM2, MVD, ZNF677, HS6ST2, WASHC5, CAND2, ZNF236, OSBP2, MAP7D2, HYAL1, MEIS3, RNF139, SLC27A2, IDI1, ZNF844, ZNF43, BTN3A2, PADI2, ZNF772, RBP7, SATB1, ACAT2, ACSF2, SCG5, MSMO1, KDM5D, LDLR, ZNF536, PCYT2, SNCA, ALDH1L2, RNF144A, RAX, CYP51A1, PERP, TMEM125, IRF2BPL, RHOD, FRMD4A, SH3BGRL2, SERPINB7, RNF207, LAMB1, SLC7A6, PARP9, ZNF569, EIF1AY, SFN, MB21D2, MVK, ADGRG5, DHCR7, IFITM2, LRRC17, DDX3Y, APOL6, CYB561, ESRP2, ZBTB10, CD47, TLR4, CNTN3, RRAD, NSDHL, CHKA, TBC1D2, VANGL2, KIAA1671, CTH, LIPG, GSX2, MANEAL, RNF157, PCDHGA2, MGA, B2M, CDK6, SEMA3E, CELF2, DCDC2, DRC11, NRG3, ZNF354C, EIF4H, STEAP3, SLC19A2, DIPK1B, CDHR1, SLC38A3, CSF2, FAM174B, SNTB1, RFPL4A, TP53I11, AGO1, GRIK5, LAMA5, SORCS3, DERL1, TMEM63C, MED12L, IGFN1, FASN, CORO2B, APBA1, CYP1B1, INHBA, PLXNA2, CLIC6, GBP3, HSD17B7, CADM4, RFPL4AL1, ENPP5, RAB15, MAGEH1, SV2A, WNT7A, MUC3A, INSIG1, ZNF486, RADX, VPS13B
